Source: Rummagene, which extracts columns of genes from supplementary tables. Genes are given as human symbols even where the study used another organism, and not in the table's order.

Genes (22): APC ATM BARD1 BRCA2 BRIP1 CDH1 CDKN2A CTNNB1 ERBB2 EZH2 FGFR2 MEN1 MSH3 MSH6 MUTYH NF1 PIK3CA PTEN PTPN11 SMAD4 STAG2 TP53
Column: po-9-e2400646.nxml-TABLE_1-Gene

Paper: PMC12052070
